Paper: PMC11969972
Gene lists read by software from the paper's tables and supplementary files (Rummagene). Names were converted to human gene symbols, whatever the organism studied; row order is not kept.

Column: 12872_2025_4694_MOESM1_ESM.xls-MVOvsCON-Gene_name
Genes (470): AP1B1, TMX3, CORO1C, MSN, FNTA, IL16, DMTN, EIF4E, PPP1R7, HBB, JAM3, IDH2, DCTN1, ETF1, CTSD, HIBADH, OSBPL2, SEPTIN5, USO1, PSMB6, CBR1, PSMD12, STK38, PHB2, VCL, USP47, PGM2, NNT, PKM, ARF4, ETFA, DLST, SDHC, GDI2, SNX2, PITRM1, LAP3, TRAPPC9, PTPN6, ATP5PB, CPT1A, RNF11, SERPINE1, DEFA3, FN3K, PGLS, TSPO, ARF6, MPST, PRSS57, PTP4A2, TAGLN2, GIT1, HACD4, GK, SYNGR2, COPB2, ARHGEF1, EMC1, STX11, RAB3GAP2, PSMA5, CSNK2A2, SEPTIN2, NAP1L4, DDX1, INPP5B, CAST, RIN3, RAB7A, ARHGDIA, ARHGDIB, NDUFS3, USP5, BTK, RAB3GAP1, ARHGAP18, SEPTIN6, LASP1, ABHD10, STRAP, HSPA8, COASY, ASAP1, WBP2, CAPZA1, MYH14, DBN1, UBE2J1, TPP1, MAN2A1, LY6G6F, IARS2, FCGR2C, PTPN11, UGP2, ASMTL, TEX2, PSMB8, LCP2, ARPC3, PLSCR1, COPS4, PTBP1, PURB, DOK2, PRKAR1A, PFN1, ERP44, ATP5F1B, HSPA5, HSPD1, UGGT1, CCT6A, CTSA, CYBA, UBXN6, FKBP1A, RPN2, APPL2, CCT3, CUL2, BIN2, CANX, TBCA, CFL1, DOK3, PCBP2, UBE2O, TTYH3, MYO18A, DYNC1LI1, PECAM1, TXNDC5, GPD2, SAA1, TYMP, PTPRA, DCTD, YWHAB, GNAQ, PDCD6IP, VCP, KLKB1, SH3BGRL2, ABCD3, PPP6C, SND1, RAB1A, LRRC47, QARS1, ATP5F1A, APOOL, TOR1A, ARF5, PTPRJ, PPIB, ALDOA, ERAP1, CD84, HS1BP3, CALCOCO1, CARS1, BID, GMPR, TGFB1, CLTA, OXCT1, UBE2L3, ELOVL7, ENO1, HSPB1, NDUFB4, PDLIM1, ASAP2, MAP4K2, SLC2A1, CCT8, PTPA, DOCK8, SLC4A1, GNAS, AMPD2, AHCYL2, ITGA6, ROCK2, ATP6V1B2, COPA, HNRNPF, ELMO1, DTYMK, UQCRB, TPMT, TPM4, ELANE, DNM1, ITGA2, CD40LG, PDIA4, MTAP, YWHAG, HINT2, SNX12, PRTFDC1, HSP90AA1, AK2, DPYSL2, STOM, RPN1, MYCT1, RNF170, SIGMAR1, GPD1L, IL6ST, CRAT, NUTF2, ZYX, NCKIPSD, EEF2, EIF4A1, CYB5R1, TLN1, CCDC47, CAP1, SAR1A, EIF3B, WDR37, GNB2, GSTO1, SH3BGRL3, ACO2, SERPINF2, DYNLT1, TCP1, PICALM, DOCK5, PPP2R5E, HLA-C, GSTP1, MICAL1, EIF4G2, RGS10, TPP2, EHD3, TWF2, PPM1A, CYP20A1, CRKL, TACC1, PHB1, HPSE, PRUNE1, SLC25A1, RPS6KA3, P3H1, STAT1, RHEB, CCT5, MYH10, PDIA3, SYNCRIP, GP5, CCT4, HDAC6, LDHA, SULT1A1, PACSIN2, CLIC1, DSG1, HSP90B1, LRRFIP2, DARS2, GSPT1, FLNA, NAP1L1, MDH1, MAPRE2, UBE2N, MYL12A, SH3BGRL, GDI1, ACTB, CCT7, ARPC2, CMTM3, HSD17B10, TOM1, GPX4, ACOT7, ACSL4, DNM2, HADHB, EIF2S3, DCTN2, NPLOC4, CASS4, VDAC1, HLA-B, OSTF1, CDC42, UBE2V2, TPM1, COL4A1, CAPNS1, YWHAE, OTUB1, PRDX5, CAVIN2, CSK, SNTB1, TECR, PGK1, LYN, AIMP2, DARS1, STXBP1, GAPDH, ARHGAP45, SKP1, SYNJ2, SCPEP1, TAB1, AP2M1, DNAJA2, PEBP1, CALD1, ARF1, LRRC32, CTPS1, LDLRAP1, RAB6B, PCCA, ARPC5, CPB2, NSFL1C, MAPRE1, STXBP2, GPX1, AIFM1, MYDGF, IRAG2, STX12, TMOD3, PDIA6, NCF4, ACADM, TC2N, TPM3, AKR1A1, DECR1, IKBKB, HK1, MIA3, SKAP2, ANGPTL6, RO60, ADCY6, CAPZB, KPNB1, MAOB, NAE1, IMMT, AP1M1, HGS, CLINT1, VASP, NPEPPS, HADHA, VPS45, PITPNA, RSU1, VAPA, PEA15, EFR3A, MYL6, MPP1, EIF3A, PLEC, FABP5, SYK, MDH2, ATP5PD, NUDC, GNA13, TREML1, C8B, SCYL2, GUSB, CNN2, MMRN1, DNM1L, HSPH1, PSMB9, ATP6V1A, GSTK1, RTN2, ACTR1A, EEF1A1, TXNL1, CAMK1, RHAG, CAPZA2, NHERF1, CEACAM6, PFDN5, YARS1, CAPN1, BROX, HS2ST1, PSMD6, SFXN1, COX5A, DDB1, HBD, KPNA4, SRPRA, IQGAP2, MYH9, GATD3, COX6B1, ZC3HAV1, COX6C, EHD1, MTMR12, PSMB1, OGDH, M6PR, DIAPH1, TUFM, PRDX4, HFE, PREP, FUT8, INPP4B, VPS16, F2RL3, HBA1, TST, CORO1B, ARPC1B, EIF3I, PPM1F, GALM, CA13, AP3B1, PARK7, ARHGAP10, ACTN4, TNS1, CNDP2, EIF4G1, COPG1, SNAP23, HLA-E, SELENBP1, PAICS, FIBP, DAAM1, DBNL, ACLY, AP3M1, PCBP1, CPNE3, CALR, NEXN, MAGT1, HSP90AB1, ARPC4, ALDH4A1, TUBB1
